Paper: PMC10831936
Gene lists read by software from the paper's tables and supplementary files (Rummagene). Names were converted to human gene symbols, whatever the organism studied; row order is not kept.

Column: mmc4.xlsx-Table_S4-Target
Genes (5): ERBB4, EGFR, HTR2A, ERBB2, ERBB3
